Paper: PMC7560443
Source: Rummagene, which extracts columns of genes from supplementary tables. Genes are given as human symbols even where the study used another organism, and not in the table's order.

Column: gi-2020-18-3-e32.nxml--Gene_element
Caption: the codons estimated the A plus T contents as 49.6%, 58.9%, and 69%, respectively (**Table 2**)  Base composition of PCGs of Cirrhinus reba mitochondrial genomeTPCGsND1ND2COX1COX2ATP8ATP6COX3ND3ND4LND4ND5ND6CYTBPosition in the codon1st2nd3rdAcross all PCGs
Genes (13): MT-ATP8, MT-ND6, MT-ATP6, MT-ND1, MT-CO3, MT-CO1, MT-ND5, MT-ND4L, MT-ND3, MT-CO2, MT-ND2, MT-ND4, MT-CYB
